Paper: PMC10198286
Gene lists read by software from the paper's tables and supplementary files (Rummagene). Names were converted to human gene symbols, whatever the organism studied; row order is not kept.

Column: tvst-12-5-19_s001.xlsx-All_PVR_Genes-Table_1
Caption: 2 diabetics and was found in a list of the top 100 filtered compounds (**Supplementary Table S1**)  Supplement 1
Genes (30): ACTA2 BAX BCL2 BMP7 C4B CDKN1A CXCL8 EDNRB EPO HBEGF IGFBP6 IL6 ITGA5 KNG1 LOX LTA MAPK14 MDM2 MET NOTCH1 OTX2 PDGFRA RHOG SERPINF1 SMAD7 TGFB1 TNF TP53 TTR VEGFA
